Paper: PMC3644282 (part 7 of 13)
Gene lists read by software from the paper's tables and supplementary files (Rummagene). Names were converted to human gene symbols, whatever the organism studied; row order is not kept.

Column: 1471-2164-14-110-S3.xls-Contextual_Gene_Set_Ref_Can-Unnamed_196
Caption: to immune systems, as the 10 most statistically significant annotations are listed in Table **3**  Additional file 3supplementary_data.xls, 3406K  Click here for file
Genes (44): AP1S3, AP4S1, C20orf141, CHRM3, COL4A3, CYP4X1, DNAJB2, EDEM2, FBXO39, FBXO5, GJA5, GLT8D2, GOLM2, GRHL3, H4C9, ITK, KCNQ5, KIF20A, KIR2DL1, LPAR3, MAGEA8, NANS, NECTIN3, NEFL, PGLYRP2, PPM1B, PRKAA2, RANBP6, RCN2, RNF11, RNF17, SLC25A6, SNAPC3, SOWAHC, SPTB, STK36, TBX5, TFDP1, TLX2, TNNT2, VPS11, WFDC5, XPNPEP1, ZP3

Column: 1471-2164-14-110-S3.xls-Contextual_Gene_Set_Ref_Can-Unnamed_197
Caption: to immune systems, as the 10 most statistically significant annotations are listed in Table **3**  Additional file 3supplementary_data.xls, 3406K  Click here for file
Genes (48): ABCA2, ABCB7, ACOT11, ADORA3, BLZF1, BSCL2, CCIN, CDC14B, CDS2, CFAP44, CGREF1, DHTKD1, ECHS1, ENO1, EPHB4, FHL5, FIGNL1, GABRQ, GRWD1, GSTM5, HGFAC, HOXC6, ICOS, KBTBD7, LAMB2, LGALS13, LILRB4, MAPRE3, NBEA, NFXL1, OR1S2, OR2T2, PLCXD3, PRMT6, RBM39, SF3A1, SHANK1, SLC25A22, SLC39A2, TGS1, TMIGD3, TRIM37, TRIM48, TRPC4AP, TSSK3, TTBK2, UBR3, ZFP37

Column: 1471-2164-14-110-S3.xls-Contextual_Gene_Set_Ref_Can-Unnamed_198
Caption: to immune systems, as the 10 most statistically significant annotations are listed in Table **3**  Additional file 3supplementary_data.xls, 3406K  Click here for file
Genes (43): ADPRHL1, AGTPBP1, AHCTF1, AKT3, CHAF1B, CHMP1B, CLEC5A, CNRIP1, CRHR1, CRNN, DENND1C, ECM2, ETV6, FOCAD, FYB1, GLUL, H2BC5, HERC1, ID3, IFNGR2, IL22, IRS4, KCNJ2, MC2R, MOB1A, MSTN, NIBAN3, NME6, PAK1IP1, PANK4, PARG, PBRM1, S100A1, SEMA3D, SLC25A51, SPINK13, SUSD6, TNNI1, TREML1, ZC2HC1C, ZDHHC19, ZGPAT, ZNF597

Column: 1471-2164-14-110-S3.xls-Contextual_Gene_Set_Ref_Can-Unnamed_199
Caption: to immune systems, as the 10 most statistically significant annotations are listed in Table **3**  Additional file 3supplementary_data.xls, 3406K  Click here for file
Genes (41): ACBD4, ASAH2, CAMLG, CD7, CEACAM3, CES2, CHRDL1, CLDN2, CNTNAP1, COASY, COPZ1, CSMD3, CSTF2, CTNNAL1, DEGS2, DSTN, ELL, FARSA, FGF10, FGF4, GALNT4, GPATCH3, GPR137B, GRSF1, GSKIP, KIF20A, KLF17, LRRC3, MMGT1, PCM1, RBM7, RELL2, RNF217, RREB1, SCML2, SLC30A8, SUSD2, TATDN1, TRIM11, TWSG1, UPK2

Column: 1471-2164-14-110-S3.xls-Contextual_Gene_Set_Ref_Can-Unnamed_200
Caption: to immune systems, as the 10 most statistically significant annotations are listed in Table **3**  Additional file 3supplementary_data.xls, 3406K  Click here for file
Genes (38): ARMCX2, B4GALT4, CCNDBP1, CD99L2, CHAF1B, CHD1L, CKLF, CLOCK, CMKLR1, DPYD, DUX1, EXO1, FBXL2, FUT9, GATAD2A, GNB2, GNB4, GYPB, HFE, HIBADH, HIPK2, HNF4A, ISCA1, JPH3, NADSYN1, NFIX, NTSR2, OPRL1, OR52M1, PDXP, PLS1, PMAIP1, POC1A, RGS6, SLC35B2, SLC6A8, SYNRG, ZNF138

Column: 1471-2164-14-110-S3.xls-Contextual_Gene_Set_Ref_Can-Unnamed_201
Caption: to immune systems, as the 10 most statistically significant annotations are listed in Table **3**  Additional file 3supplementary_data.xls, 3406K  Click here for file
Genes (47): ABCD3, ADARB2, AK8, AMFR, ANKS6, ASXL2, BSN, CHAD, CHIC2, CLDN18, CSF3, CSNK1G3, DSG1, DUSP7, EDEM2, FAM53B, FDFT1, GBF1, H2BC12L, HAPLN1, IFFO1, KIFC3, LIMS3, LRRC8A, MAT2A, OTX1, PDXP, PGS1, PHF12, PLEKHA6, PPT2, PRDX6, R3HDML, RNF146, RRP8, RYR3, SELENON, SGO2, SLC39A2, SLC41A2, SNX13, TAF15, TAS2R60, TBC1D21, TNFRSF19, UPP2, ZNF556

Column: 1471-2164-14-110-S3.xls-Contextual_Gene_Set_Ref_Can-Unnamed_202
Caption: to immune systems, as the 10 most statistically significant annotations are listed in Table **3**  Additional file 3supplementary_data.xls, 3406K  Click here for file
Genes (48): A1CF, ACD, AGGF1, AP1S3, APBA2, APC2, ARHGEF16, C10orf88, CASP14, CEP104, CRABP2, CREB3L2, CRYZL1, CXorf38, DEFB127, DYNLT1, DYSF, EML1, ETFA, FGD1, GEMIN6, IQSEC1, KLF17, LILRB5, LYAR, MCEE, NAPRT, OR10A3, OR2A2, PAK4, PGBD5, PIK3R2, PKP4, POPDC1, RASGRP4, RPS6KA1, SEC14L3, SHOX, SLC39A6, SLC41A2, SPATA19, SRSF8, TACC2, TF, TIA1, TNFRSF11B, TNFRSF9, TNFSF15

Column: 1471-2164-14-110-S3.xls-Contextual_Gene_Set_Ref_Can-Unnamed_203
Caption: to immune systems, as the 10 most statistically significant annotations are listed in Table **3**  Additional file 3supplementary_data.xls, 3406K  Click here for file
Genes (39): ABCF3, ADAM22, ADAMTS17, ADM2, ALG12, ASRGL1, CALCOCO2, CCT8L2, CDC25C, CDC37L1, CHIT1, CLDN18, DKK4, EPO, FAAH, FAN1, FBXL14, FUS, FYTTD1, HASPIN, HCFC1R1, HELLS, ISL2, KTN1, OCIAD1, P2RY12, PARG, PPIL1, RAB1A, RABL2A, RGL1, SEZ6L2, SRSF10, TBX22, TRIM34, UBE2E1, UNC119, VAMP1, ZNF576

Column: 1471-2164-14-110-S3.xls-Contextual_Gene_Set_Ref_Can-Unnamed_204
Caption: to immune systems, as the 10 most statistically significant annotations are listed in Table **3**  Additional file 3supplementary_data.xls, 3406K  Click here for file
Genes (40): ADARB2, AKIRIN2, ATP9B, CCL17, CLEC4G, CXCR5, CYP2F1, DHRS3, EPM2AIP1, ERAL1, ERCC6, FAM53B, GMDS, H2AX, MAPK13, MCM8, MGAT4B, MOB1B, NTNG1, OR8B4, PCMT1, PECR, PHF2, PLOD1, PTH, PTS, REC8, RP2, SEC61G, SERPINB10, SLC37A2, SMR3A, TAAR6, THPO, TRIM41, XPO5, XRN1, YIPF1, ZNF331, ZNF597

Column: 1471-2164-14-110-S3.xls-Contextual_Gene_Set_Ref_Can-Unnamed_205
Caption: to immune systems, as the 10 most statistically significant annotations are listed in Table **3**  Additional file 3supplementary_data.xls, 3406K  Click here for file
Genes (43): ABCF1, ADGRG4, C1QL1, CALR3, COPG1, DUOX1, ELL2, EMC9, FN3K, FOCAD, GALNT4, ICE2, IQCE, KCNH6, KRTAP4-4, LRP10, MAPKAPK3, MRTFA, NR3C1, NUP43, PAWR, PCNT, PGBD5, PHYHD1, PTPRK, PZP, RASL12, RDX, RXRG, SALL1, SCARF2, SEMA3F, SERPINB7, SLC35G1, SLC8A1, SMPD2, STARD6, TAS2R19, TINAG, TNF, TRAPPC1, UBR1, ZNF615

Column: 1471-2164-14-110-S3.xls-Contextual_Gene_Set_Ref_Can-Unnamed_206
Caption: to immune systems, as the 10 most statistically significant annotations are listed in Table **3**  Additional file 3supplementary_data.xls, 3406K  Click here for file
Genes (45): AGFG2, AK8, AMACR, ARMCX1, ATP5MC3, CD96, CDC42EP5, CSTF3, DCAF12, DCANP1, DDA1, DEPTOR, DIO1, DNAJA4, ELOVL3, EPM2A, EVI2B, FXYD1, GGT5, GGTLC1, GNRH2, HSD3B1, KRT16, LSM2, MOG, MYRIP, PPIH, PSKH1, PSMA6, RALGPS1, RPS24, RTF2, SLC9A3, SPATA6, SPCS2, SREBF2, STK39, TARP, TMBIM6, TPBG, TRAPPC1, TSPAN17, UTF1, VPREB1, ZFAND6

Column: 1471-2164-14-110-S3.xls-Contextual_Gene_Set_Ref_Can-Unnamed_207
Caption: to immune systems, as the 10 most statistically significant annotations are listed in Table **3**  Additional file 3supplementary_data.xls, 3406K  Click here for file
Genes (40): ABI1, ARNT, BNIP1, COG4, CTNND1, DEDD, EHHADH, GOSR2, HIVEP1, HOXD12, IVL, KCND3, KIF13A, KRT12, MAMDC4, MOG, NDUFS2, NEK4, NR1H3, OMD, OPTC, OR2H1, P2RX7, P2RY11, PAX1, PHF12, PKD2L2, PRKD2, RAX, RELN, RPL4, RPS2, SNX5, STRA6, TBCA, TCF7L2, TREML1, TSHZ2, UBQLN2, YME1L1

Column: 1471-2164-14-110-S3.xls-Contextual_Gene_Set_Ref_Can-Unnamed_208
Caption: to immune systems, as the 10 most statistically significant annotations are listed in Table **3**  Additional file 3supplementary_data.xls, 3406K  Click here for file
Genes (41): ALAS2, ALPP, ASIC4, ATP6V0C, B3GNT8, BRD8, CD4, CDK2AP1, CIITA, CLCA4, COL2A1, CXCR5, DDX28, ERLIN2, FBXO28, FCRL3, FUT6, INHBE, KCNK4, LDOC1, LRR1, MAGOH, MID1, MYCL, NPL, OPHN1, P4HTM, PDPK1, PHLPP1, PIWIL2, SGK3, SLC1A1, SOCS1, SUPT6H, TAS2R10, TAS2R60, TCF7, UBE2K, ZFP42, ZNF354C, ZNG1B

Column: 1471-2164-14-110-S3.xls-Contextual_Gene_Set_Ref_Can-Unnamed_209
Caption: to immune systems, as the 10 most statistically significant annotations are listed in Table **3**  Additional file 3supplementary_data.xls, 3406K  Click here for file
Genes (41): ALPP, ATP1B3, ATP6V0A2, B3GALT4, BRF1, CAV3, CPXM1, DCLK3, DDX4, DEFB105A, DENND5A, ESAM, EXO1, FGF1, HERC2, HNRNPAB, KCNK4, LCA5L, LCK, OR4K5, P2RY12, PRDM14, PSMC3IP, PTTG1IP, RPUSD3, RS1, RTCB, SCNN1B, SEMA3D, SHOX2, SLC4A10, SLC71A1, SLC75A1, SPNS1, STAG2, THPO, TMEM260, TMEM47, TNFRSF13C, ZCCHC14, ZNF177

Column: 1471-2164-14-110-S3.xls-Contextual_Gene_Set_Ref_Can-Unnamed_210
Caption: to immune systems, as the 10 most statistically significant annotations are listed in Table **3**  Additional file 3supplementary_data.xls, 3406K  Click here for file
Genes (41): ABCC6, AKAP14, ALG3, AOX1, CAPNS2, CAPRIN1, CSNK2A2, CYP19A1, CYP46A1, DNAI3, DSCC1, DTNA, EXO1, EXOSC9, FBXL4, GABRR1, H3C10, ITPKA, KLHL4, LDOC1, MAGEA6, MEIS1, MOBP, MRGPRD, MTMR2, NNAT, OTUB2, PANK3, PLAG1, PRRG4, RGS6, RPL13A, SCAF8, SIX5, SLC8A1, SPAG11B, SPEF1, TCFL5, TGS1, TMX4, TUB

Column: 1471-2164-14-110-S3.xls-Contextual_Gene_Set_Ref_Can-Unnamed_211
Caption: to immune systems, as the 10 most statistically significant annotations are listed in Table **3**  Additional file 3supplementary_data.xls, 3406K  Click here for file
Genes (46): ABCB10, ADARB1, AP5M1, ARF6, ARHGAP23, ARMC1, ASXL2, BDNF, BTRC, CD177, CHRNA10, CPN1, CST2, CYP2C18, DNAL1, ESAM, GP6, HNRNPLL, HR, IL17F, ITGB1BP1, KDM2B, KIF21A, LIN28A, LRIT1, MRPS34, OR4K15, PDE5A, PIGM, RANBP9, RGL1, SEMA6A, SF3A2, SHMT2, SIAH1, SNTB1, SNX29, SOX7, SPAAR, SPO11, SULT1E1, TACC2, TBX22, TTPA, WWOX, ZZZ3

Column: 1471-2164-14-110-S3.xls-Contextual_Gene_Set_Ref_Can-Unnamed_212
Caption: to immune systems, as the 10 most statistically significant annotations are listed in Table **3**  Additional file 3supplementary_data.xls, 3406K  Click here for file
Genes (41): AASS, AJAP1, AQP7, BCL2L2, BCL7A, BKGD, BMPER, BTBD1, CCDC88A, CLSTN3, DMRTB1, ENPP5, FKRP, FOXN1, GAB1, GABRR1, GNRH2, GSC, GTF2E2, HOXA10, KCNT2, KIFAP3, MBTD1, MFAP3, NOVA2, PABPC1, PCIF1, PDE6H, RAD17, RFPL2, RGL1, RIF1, SERPINF2, SHROOM2, SREBF2, TATDN1, TRIAP1, TTC19, XCR1, ZBTB7A, ZNF408

Column: 1471-2164-14-110-S3.xls-Contextual_Gene_Set_Ref_Can-Unnamed_213
Caption: to immune systems, as the 10 most statistically significant annotations are listed in Table **3**  Additional file 3supplementary_data.xls, 3406K  Click here for file
Genes (46): ACYP2, ADAMTSL1, ADRB1, AKAP4, ARHGEF18, BSN, CAPS2, CCP110, CDH24, CDKL5, CFAP70, CYFIP2, CYP7B1, DNAJC5G, EEF1G, HERC2, HPS4, KCNK13, KRT8, KRTAP4-4, LY6G5B, MBTD1, MOSPD2, OR13D1, P2RX2, PLCXD1, PPP4C, PSKH1, PTPN7, RCN2, RGS20, RGS6, SCARA3, SLC17A1, SLC6A18, SREK1, TLR10, TMEM268, TNFSF8, TP63, TREML1, TTF2, URI1, WDFY2, WDR62, ZNF343

Column: 1471-2164-14-110-S3.xls-Contextual_Gene_Set_Ref_Can-Unnamed_214
Caption: to immune systems, as the 10 most statistically significant annotations are listed in Table **3**  Additional file 3supplementary_data.xls, 3406K  Click here for file
Genes (41): ACER1, ACSL4, BCL7B, CACNA2D2, CAPNS2, CFAP161, CHMP1A, COQ6, DGCR2, DHX36, DNAJC19, FRMD4A, FUT7, GMEB2, HMGCR, HOXA10, INSL6, KIF5A, KLKB1, LRRC19, MAP4K5, MDH1, NEUROG1, NT5DC1, PARP6, PDZK1IP1, PRDM7, RGS6, RPS6KL1, RTL6, SACM1L, SMO, SUGT1, TLR6, TMCC1, TRPC4, TTC8, UPF2, WASF3, WDR26, YTHDC1

Column: 1471-2164-14-110-S3.xls-Contextual_Gene_Set_Ref_Can-Unnamed_215
Caption: to immune systems, as the 10 most statistically significant annotations are listed in Table **3**  Additional file 3supplementary_data.xls, 3406K  Click here for file
Genes (43): ARNT, ATIC, BIVM, BORCS7, BPNT2, CD151, CD4, CHRNE, CLDND1, CLOCK, CMAS, COL8A2, FBXO28, HMX1, IRF2BP2, KCNAB2, KCNJ2, LAMTOR2, LRCH1, MED31, MMRN2, MYBL1, NCF4, NME8, NOP56, NPAP1, NSUN3, OR2K2, PACRG, PAK2, PHF7, PRSS22, R3HDML, RAD18, RGR, SERPINB10, SKI, SPCS1, SREBF2, TGFB3, TPST1, TTC7A, USP29

Column: 1471-2164-14-110-S3.xls-Contextual_Gene_Set_Ref_Can-Unnamed_216
Caption: to immune systems, as the 10 most statistically significant annotations are listed in Table **3**  Additional file 3supplementary_data.xls, 3406K  Click here for file
Genes (38): ACSL5, AK1, ANXA4, ARID4B, ASB8, CGGBP1, CHSY1, CPNE5, FASTKD4, FEM1A, FOXD4L1, GET1, IKZF4, INSL4, LRSAM1, LYPD3, MYH8, NAV2, NOA1, NPBWR2, NRG3, PEPD, PGLYRP2, PRLR, RTCA, SLC2A13, SMCO4, SPOUT1, TCEAL8, TMEM243, TMEM54, TNFRSF8, TNFSF11, UPF1, XIAP, ZNF101, ZNF219, ZNF343

Column: 1471-2164-14-110-S3.xls-Contextual_Gene_Set_Ref_Can-Unnamed_217
Caption: to immune systems, as the 10 most statistically significant annotations are listed in Table **3**  Additional file 3supplementary_data.xls, 3406K  Click here for file
Genes (44): ALDH3B1, ASB15, AVEN, CAND1, CATSPER1, CD99L2, CRMP1, CYP2U1, EED, FCRL3, FTSJ3, GABRR2, H3-3B, HEBP1, LIPT1, LY6G5C, LYST, MAF1, MCF2L, MRPS10, MYLIP, NEDD4L, NXPE1, OR2T2, PASK, PATZ1, PIWIL2, PPM1F, PPP1R3F, PPP2R2B, PREP, REN, RFX3, RNF40, S1PR2, SFPQ, SPATA4, SPSB4, SSH1, THRA, USP15, VPS4B, WRAP73, ZMIZ1

Column: 1471-2164-14-110-S3.xls-Contextual_Gene_Set_Ref_Can-Unnamed_218
Caption: to immune systems, as the 10 most statistically significant annotations are listed in Table **3**  Additional file 3supplementary_data.xls, 3406K  Click here for file
Genes (39): ABHD4, ADGRA3, C1QL3, CDK6, CDX2, CHPT1, CLTB, CNPPD1, DNMT3A, EIF4G2, EIF5, FBXO8, FOSL2, FPR1, GPR62, HAPSTR1, HOMER3, KRTAP4-7, LIG4, MTR, NANOG, NOP16, NRG1, PAQR8, PI4K2B, PKD2, PLAG1, RAB34, RNASEL, SDR9C7, SH3RF2, SLC4A8, STK10, SWT1, VEPH1, WSB2, ZBTB43, ZNF445, ZNF587

Column: 1471-2164-14-110-S3.xls-Contextual_Gene_Set_Ref_Can-Unnamed_219
Caption: to immune systems, as the 10 most statistically significant annotations are listed in Table **3**  Additional file 3supplementary_data.xls, 3406K  Click here for file
Genes (43): AGPAT1, AHNAK, CPXM1, CRABP2, EPHA10, EPS8L2, GML, GRIK2, H4C14, IL17RA, ITGB3BP, KCNJ12, KHDRBS1, KLRD1, LANCL2, LIN9, MTG2, NEUROG1, OSTF1, P2RX2, PI3, PKP4, PXK, SGO2, SLC9A7, SMPDL3B, SOSTDC1, SOX5, SPRY3, SULT1C2, TBP, TMEM126B, TMEM200A, TNFAIP1, TRIM13, TSBP1, TUBB1, UBL7, VRK1, ZNF138, ZNF25, ZNF524, ZP3

Column: 1471-2164-14-110-S3.xls-Contextual_Gene_Set_Ref_Can-Unnamed_220
Caption: to immune systems, as the 10 most statistically significant annotations are listed in Table **3**  Additional file 3supplementary_data.xls, 3406K  Click here for file
Genes (36): ABCC2, AP4B1, ATP2B2, AVEN, CD83, CLDN19, CTH, EXO1, GAB1, GSTT2, HABP2, HBEGF, JTB, KCNJ4, MAGEA12, MKNK1, MMRN2, NDUFA5, PGM1, PPP1R8, PROK2, PROP1, PTGER1, RNF144B, SERPINA9, SLC28A3, SOS1, SPEF1, TASOR, TH, TSPYL2, UGP2, ZGPAT, ZNF3, ZNF532, ZNF536

Column: 1471-2164-14-110-S3.xls-Contextual_Gene_Set_Ref_Can-Unnamed_221
Caption: to immune systems, as the 10 most statistically significant annotations are listed in Table **3**  Additional file 3supplementary_data.xls, 3406K  Click here for file
Genes (41): ADAM32, AGPS, ALDH1B1, ALS2CL, CACNA2D2, CCDC68, CDK18, CDK7, DAB1, DNAJB11, DNAL1, ETV7, FOXD4L1, GNB4, HOXD3, HR, KIF20A, KLK2, KRT27, LIPH, LPAR5, MLXIP, MRO, OTOP1, PGD, PIGH, PSMD13, RAPGEF2, RP1, RPL7, RXRG, SFPQ, SHH, SLC66A2, SPO11, STAU1, SYTL1, TEX10, TOP1MT, TSKS, ZNF615

Column: 1471-2164-14-110-S3.xls-Contextual_Gene_Set_Ref_Can-Unnamed_222
Caption: to immune systems, as the 10 most statistically significant annotations are listed in Table **3**  Additional file 3supplementary_data.xls, 3406K  Click here for file
Genes (45): CA10, CEP68, CLDN22, CLRN1, CYP7B1, DDX24, DKK2, ELL, ENTPD5, FGD3, FTCD, GCM2, HAP1, IPMK, KCNT1, KRTAP8-1, MAPK3, MED14, MED15, MNT, NF2, NMRAL1, NOTCH4, NRIP1, OFD1, PAPSS2, PBRM1, PCED1A, PDE6H, PIGM, PRKCA, PYCR3, R3HDML, RAB10, RFNG, RPL36AL, RUVBL1, SLC9A7, TMEM184B, TMEM184C, TRIM48, UBFD1, USP45, ZNF22, ZNF644

Column: 1471-2164-14-110-S3.xls-Contextual_Gene_Set_Ref_Can-Unnamed_223
Caption: to immune systems, as the 10 most statistically significant annotations are listed in Table **3**  Additional file 3supplementary_data.xls, 3406K  Click here for file
Genes (38): AFDN, BIRC2, BNIP3L, CCL25, CDK5, COPS5, DNAAF2, EP400, ERG, ETHE1, F3, FGF8, GABPB2, GLO1, GON7, HGFAC, HS6ST2, IL1A, IL9, IRS4, KREMEN1, LILRB4, MAPRE2, ME3, PAIP2, PARVA, PELI2, PLCXD2, PRKD1, SEPHS2, SERPIND1, SLC30A6, TLX1, VAMP2, VN1R2, ZNF280B, ZNF497, ZNF541

Column: 1471-2164-14-110-S3.xls-Contextual_Gene_Set_Ref_Can-Unnamed_224
Caption: to immune systems, as the 10 most statistically significant annotations are listed in Table **3**  Additional file 3supplementary_data.xls, 3406K  Click here for file
Genes (41): AIMP2, ALDH1B1, ALKBH1, ARHGEF39, CEACAM5, CENPE, EDA, FBXO36, GFM1, GHSR, GRIN2A, HDX, HTRA3, IL19, KCNJ1, KLK14, MAGEF1, MBD2, MRM2, MYD88, NAGA, NOP56, NPLOC4, P2RY13, PAM, PHLDB2, PLEKHB2, PRND, RAC1, SERPIND1, SGPP1, SLBP, SLC12A9, SLC28A3, SLC35D2, SLC5A5, STK17A, TEC, TNFRSF14, TNFRSF4, ZSCAN12

Column: 1471-2164-14-110-S3.xls-Contextual_Gene_Set_Ref_Can-Unnamed_225
Caption: to immune systems, as the 10 most statistically significant annotations are listed in Table **3**  Additional file 3supplementary_data.xls, 3406K  Click here for file
Genes (46): ACSM1, AP1M2, BEX4, CELA1, CHN1, CHRNA2, CPOX, CRYGN, DZIP3, EGLN3, ELOVL5, EMC7, FH, FLVCR1, GNAS, GPR82, HRG, HSPA13, IL31RA, ITPRIP, JUND, KCNJ4, KIAA0232, KLC2, MFGE8, MPP2, MRPS17, MYPN, OR4C6, PGLYRP2, PI4K2B, PLSCR4, RIPK1, RRP1, SH3BP4, SH3PXD2A, SIRPD, SLC33A1, SPSB4, TLNRD1, TRAK2, UBE2D4, WRN, ZFP28, ZNF3, ZNF80

Column: 1471-2164-14-110-S3.xls-Contextual_Gene_Set_Ref_Can-Unnamed_226
Caption: to immune systems, as the 10 most statistically significant annotations are listed in Table **3**  Additional file 3supplementary_data.xls, 3406K  Click here for file
Genes (38): AGTRAP, ARMH3, BRD4, C9orf72, CD300LG, CD5, COX5A, CYB5R4, CYP2F1, FZR1, GNAT1, GSG1, HPSE, HSD17B12, LEPROT, NPR3, OR2T2, PANX2, PIK3R5, PRIM1, PSMB3, SAR1A, SKIC8, SLC29A2, SNX25, SPAG11B, TAF1L, TBC1D21, TGOLN2, TPPP2, TRPV6, UBTD1, XRCC5, ZBTB1, ZNF425, ZNF445, ZNF652, ZXDA

Column: 1471-2164-14-110-S3.xls-Contextual_Gene_Set_Ref_Can-Unnamed_227
Caption: to immune systems, as the 10 most statistically significant annotations are listed in Table **3**  Additional file 3supplementary_data.xls, 3406K  Click here for file
Genes (41): ARID1B, ATP2A2, BRINP3, CD72, CDK4, CDKN2A, COL14A1, FBXO21, FGD1, GNAI1, HIBCH, IRF1, KCNK3, LIN28A, MAML3, MAT2B, NEK8, NRG1, NSF, PDYN, PIGC, PIPOX, PMPCA, PRODH, PSEN1, RPF2, SCAF8, SEC14L3, SLC30A3, STX7, TES, TMEM184B, TNIP3, TVP23B, ULK4, VPS9D1, XRCC3, ZFP91, ZGPAT, ZNF121, ZNF225

Column: 1471-2164-14-110-S3.xls-Contextual_Gene_Set_Ref_Can-Unnamed_228
Caption: to immune systems, as the 10 most statistically significant annotations are listed in Table **3**  Additional file 3supplementary_data.xls, 3406K  Click here for file
Genes (39): ABAT, ADK, C6orf136, C9orf40, CAB39, CBFB, CD96, CDK16, CTDSPL2, CYP19A1, EZR, FBXO11, FOXP1, HS6ST1, KCNJ2, KRT82, LPIN2, LRR1, LYNX1, LYPLAL1, MAK, MME, MTCL2, MTMR12, OR9A4, PLCXD1, PTGER1, RAD18, RBM28, RFX4, RUNDC3A, SPATA22, SPN, STEAP2, SYT2, TAAR8, TPP1, UBASH3A, ZNF394

Column: 1471-2164-14-110-S3.xls-Contextual_Gene_Set_Ref_Can-Unnamed_229
Caption: to immune systems, as the 10 most statistically significant annotations are listed in Table **3**  Additional file 3supplementary_data.xls, 3406K  Click here for file
Genes (37): AP2A2, CTDSPL2, CTH, FAM194C, FGD1, GAL3ST3, GNG5, GTF2F1, GYPA, H2BC1, HAUS2, HOXC11, HR, HUWE1, KCNJ12, MAGEC3, MAST1, MC3R, MMRN1, NBEA, OPN1LW, OR2A7, PNRC1, PNRC2, PPIL6, PRDM14, PRKN, PTH, SALL3, SCO2, SEC61B, SERP1, SGPP1, SMC1B, SMR3A, TAS2R41, TTC29

Column: 1471-2164-14-110-S3.xls-Contextual_Gene_Set_Ref_Can-Unnamed_230
Caption: to immune systems, as the 10 most statistically significant annotations are listed in Table **3**  Additional file 3supplementary_data.xls, 3406K  Click here for file
Genes (38): AREL1, ARNT2, CAMTA2, CASP6, CFAP68, CHD9, CLCNKA, CRADD, CYP2D6, DPYD, FNTB, FOXP3, H4C9, LIG4, MAPKAPK3, MEP1A, MMP8, MYLK, PDSS2, PKP1, PLCXD1, PSMB10, RABL3, RBL1, RNF39, RTN4, SAFB, SDC2, SLC35G1, SLC6A2, SPNS1, SRP72, SRSF3, TAF5, TBL3, UBQLN1, VWA7, XRCC2

Column: 1471-2164-14-110-S3.xls-Contextual_Gene_Set_Ref_Can-Unnamed_231
Caption: to immune systems, as the 10 most statistically significant annotations are listed in Table **3**  Additional file 3supplementary_data.xls, 3406K  Click here for file
Genes (38): AGTRAP, ALPP, ANKRD18B, AP2A2, ARL2BP, ATOX1, ATP5MC1, ATP6V1G1, BMP2K, CACNA1D, CCPG1, CDH24, CEBPB, CFAP47, DDX56, DHFR2, DLX5, DMBX1, ERG28, FKBP3, FNDC4, GNB1, GRK3, IGSF9, LILRB4, LIN7C, OGDH, PAPPA, PRMT6, PTPRK, REEP2, RNF168, SCRT1, SERPIND1, STAU1, TRPC5, WTAP, ZNF823

Column: 1471-2164-14-110-S3.xls-Contextual_Gene_Set_Ref_Can-Unnamed_232
Caption: to immune systems, as the 10 most statistically significant annotations are listed in Table **3**  Additional file 3supplementary_data.xls, 3406K  Click here for file
Genes (40): ABCA13, ANGPT4, ATP6AP2, BMERB1, BRD7, CAAP1, CCR8, CEACAM8, CEND1, CRELD1, DNAJC5B, DNTTIP2, EIF4G1, FAM9C, GINM1, GP1BB, KIF13B, KIR3DL1, LTA4H, MAN2A1, NPL, NR0B2, OR5I1, OVOL2, PHF10, PLAAT4, PRAC1, RAB11A, RAG1, RNF103, ROS1, SLC14A2, SOX6, TATDN1, TCF7L2, TENM1, TERF2, TMEM230, TNNI1, XRN2

Column: 1471-2164-14-110-S3.xls-Contextual_Gene_Set_Ref_Can-Unnamed_233
Caption: to immune systems, as the 10 most statistically significant annotations are listed in Table **3**  Additional file 3supplementary_data.xls, 3406K  Click here for file
Genes (40): AASDH, ADAM21, ADHFE1, APOBEC3D, BAG6, C20orf173, C21orf58, CCT6B, CD200R1, CDC42BPA, CELF4, CRTC3, CTNNBIP1, ELF5, ESRRB, GP1BB, HPS3, HSPBAP1, HTRA2, IL38, IVL, KCNC3, LGSN, LRRC20, MASTL, NAAA, NEDD4L, NFATC1, RAB36, RBM17, RCOR2, RPS24, SFXN1, SLC2A12, SNAP91, TRIM44, UBN1, ZFP90, ZNF280B, ZNF71

Column: 1471-2164-14-110-S3.xls-Contextual_Gene_Set_Ref_Can-Unnamed_234
Caption: to immune systems, as the 10 most statistically significant annotations are listed in Table **3**  Additional file 3supplementary_data.xls, 3406K  Click here for file
Genes (40): ADAM11, ADIPOR2, ANKRD18B, ATXN7L1, CDC42SE2, CPXM1, EEF2KMT, G3BP2, GNB1, GPC6, GRAP, HDAC9, ITGB1BP1, KDM4C, KLHL29, KRT27, KRT3, MKNK2, MLIP, MLLT11, MOBP, NDUFA9, POFUT1, PTPRK, PTPRT, RAB9A, RNF34, RPF1, SCN2A, SHQ1, SLAMF7, SMC6, STN1, SYCP3, TAS2R43, TOR1A, XCR1, ZIM2, ZNF423, ZNF572

Column: 1471-2164-14-110-S3.xls-Contextual_Gene_Set_Ref_Can-Unnamed_235
Caption: to immune systems, as the 10 most statistically significant annotations are listed in Table **3**  Additional file 3supplementary_data.xls, 3406K  Click here for file
Genes (40): ACE, ADAM18, BABAM2, BMPER, CELF3, CELF4, COTL1, DCTN3, DCX, EEF1E1, FAF1, GJB5, HMGN4, HS6ST3, IL13, IL6ST, KRTAP8-1, MED22, MT3, NAXE, NFIB, NFKBID, NR2E3, OR5M11, OSBP, OVOL1, RAC1, RGS6, RNF115, RORC, SAP18, SLC25A24, SLC9D1, TBATA, TNFRSF9, TRIM35, TRIM41, UBQLN1, ZCCHC14, ZNF84

Column: 1471-2164-14-110-S3.xls-Contextual_Gene_Set_Ref_Can-Unnamed_236
Caption: to immune systems, as the 10 most statistically significant annotations are listed in Table **3**  Additional file 3supplementary_data.xls, 3406K  Click here for file
Genes (40): ARHGAP33, CCNA2, CCP110, CDH20, CLASP2, CLEC11A, CNOT4, ETNK1, GNG12, GNRH2, GRIN2A, GRPR, IL6ST, KAT2A, LPIN1, LYPLA1, MDGA1, MICB, MSX2, NLRX1, NRP1, OR4M2, ORMDL2, PGLS, PHF14, PRR12, PSG4, RIPK3, RNF126, RTN4R, SFXN2, SMARCAL1, TAS2R14, THUMPD1, TMED5, UGGT1, WASHC3, ZC3H4, ZNF207, ZNF304

Column: 1471-2164-14-110-S3.xls-Contextual_Gene_Set_Ref_Can-Unnamed_237
Caption: to immune systems, as the 10 most statistically significant annotations are listed in Table **3**  Additional file 3supplementary_data.xls, 3406K  Click here for file
Genes (41): ABCA1, ABLIM2, BMP2, CBL, CD96, COMMD5, COPZ1, CUL1, DCAF12L1, DERL2, DUSP21, EFHC1, ESYT1, F2RL3, HSBP1, KLHL40, MNT, MRPS22, NDUFAF1, OR4A47, OSBPL8, PHB1, PRND, RBM15B, RNF175, SCOC, SENP1, SENP5, SGPL1, SLC16A14, SLC38A3, SPSB2, STX1A, TMEM59L, TREML1, TSPAN9, TXNRD1, UBL4A, UTY, VPS41, ZNF257

Column: 1471-2164-14-110-S3.xls-Contextual_Gene_Set_Ref_Can-Unnamed_238
Caption: to immune systems, as the 10 most statistically significant annotations are listed in Table **3**  Additional file 3supplementary_data.xls, 3406K  Click here for file
Genes (38): ACYP1, B4GALT6, C12orf57, CCPG1, CRTAM, CTAG2, CUTA, DOK2, GABARAPL2, GIP, GK2, HNRNPA3, KIF2B, KLHL32, KRT4, LMAN1, MEF2A, OR2K2, OR5W2, ORC1, PELP1, PIWIL1, PLAG1, RASAL2, RFX5, RPA4, S1PR2, SBDS, SCARF1, SCD5, SEC22C, SLC35C1, SOS1, SPEF1, TNFSF11, TOM1L1, USP4, YWHAQ

Column: 1471-2164-14-110-S3.xls-Contextual_Gene_Set_Ref_Can-Unnamed_239
Caption: to immune systems, as the 10 most statistically significant annotations are listed in Table **3**  Additional file 3supplementary_data.xls, 3406K  Click here for file
Genes (36): ALPP, ANKRD36, CRISP1, CTSO, DLAT, DYNC1I2, FAM89B, FBXO34, FGF1, GCM2, GLRX5, H1-1, HSPB9, IL21, KLK5, LAT, LUZP4, MLLT6, MPP2, MRAS, MSN, NECAP1, PAQR3, POGZ, PTPRK, SAP30L, SKA1, SLC22A17, SLC22A9, SNRNP40, STON2, TMC6, TNFRSF8, TUBA1C, XPNPEP1, ZP2

Column: 1471-2164-14-110-S3.xls-Contextual_Gene_Set_Ref_Can-Unnamed_240
Caption: to immune systems, as the 10 most statistically significant annotations are listed in Table **3**  Additional file 3supplementary_data.xls, 3406K  Click here for file
Genes (38): A4GALT, ADAM11, ATP2B3, BARD1, C6orf15, CBR1, CDKN2D, CLDN15, COPA, CPNE8, CSF2RB, DAB1, DCPH1, EPHA5, FMO2, GALNT9, GUCD1, HMGCS1, HR, MAN1A1, MRPL20, MTCL2, MTHFD1, MYC, NAA30, NAP1L4, PPIF, PPP1R15B, PRKCI, PSMA2, RPL13, SCAPER, SH3RF2, SLC30A3, TXNL4B, USP7, WDR54, ZNF215

Column: 1471-2164-14-110-S3.xls-Contextual_Gene_Set_Ref_Can-Unnamed_241
Caption: to immune systems, as the 10 most statistically significant annotations are listed in Table **3**  Additional file 3supplementary_data.xls, 3406K  Click here for file
Genes (43): ABCC6, ACACA, ADD3, ALAS1, ARMCX2, BMP4, CIDEB, CLEC7A, CLN3, CTDSPL, CUTC, CYP7B1, DQX1, ERAP1, FAM217B, FBXW11, GDF3, GYG2, IGF2BP1, IL17F, IL1A, ITGAX, KCNJ3, KCNMB2, LAMTOR3, LIAS, MCUR1, OGG1, OPHN1, RABL2A, SCNN1D, SLC32A1, SLC6A6, SOX15, SYN3, TMEM14A, ULBP2, USP48, VENTX, WDR45, WFDC10B, ZNF524, ZNF618

Column: 1471-2164-14-110-S3.xls-Contextual_Gene_Set_Ref_Can-Unnamed_242
Caption: to immune systems, as the 10 most statistically significant annotations are listed in Table **3**  Additional file 3supplementary_data.xls, 3406K  Click here for file
Genes (39): ADAM18, ADD2, ADGRB1, APOD, CACNG7, CLDN8, CLPB, COG3, CREB3L4, CTSD, DGUOK, DR1, EDA2R, FXR1, GPR162, GRIA3, GRIN1, HIRIP3, MT4, PDIA3, PGLYRP2, POM121, PRKAA2, PSEN1, RAPGEFL1, RFC2, RNF126, RPS6, RTN4IP1, SLC4A1AP, SLITRK2, SNRK, STK4, STRAP, TAF5, TBL1XR1, TEX13A, ZDHHC5, ZNF280B

Column: 1471-2164-14-110-S3.xls-Contextual_Gene_Set_Ref_Can-Unnamed_243
Caption: to immune systems, as the 10 most statistically significant annotations are listed in Table **3**  Additional file 3supplementary_data.xls, 3406K  Click here for file
Genes (40): ADPRH, ASB12, BLMH, CAGE1, CAPRIN2, CGB2, CUL4A, DMBX1, ENPEP, FAR2, FBXO21, GNS, GPHA2, H1-6, INPPL1, KL, LDB1, LENEP, LGALS14, MPP1, MS4A1, MYPN, NEBL, NPAS3, OR2T2, ORMDL1, PDK3, PRPF39, REEP2, RFWD3, RNF24, RPS6KL1, SYT2, TCEAL9, TFPT, USP37, VCY, XPNPEP1, YIPF3, ZBED1

Column: 1471-2164-14-110-S3.xls-Contextual_Gene_Set_Ref_Can-Unnamed_244
Caption: to immune systems, as the 10 most statistically significant annotations are listed in Table **3**  Additional file 3supplementary_data.xls, 3406K  Click here for file
Genes (35): ARAP2, ATP2B2, BNIP1, BPGM, CASS4, DENND4C, DMRTC2, EIF2B5, EPHA1, FAM177A1, FBXL12, FXR1, GJA10, KBTBD7, LOX, MAGI3, MAPKAPK3, METTL1, MIEF2, MMP8, OR6S1, OR9A2, PLA2G4C, PRDX3, QTRT2, RAB1A, RAB1B, RABL3, SLC14A2, TACR3, TNRC6A, TSBP1, WDR6, WNT4, XCR1

Column: 1471-2164-14-110-S3.xls-Contextual_Gene_Set_Ref_Can-Unnamed_245
Caption: to immune systems, as the 10 most statistically significant annotations are listed in Table **3**  Additional file 3supplementary_data.xls, 3406K  Click here for file
Genes (41): ATP9B, CACNA2D2, CARD6, CHM, CIAO1, CRKL, DIO3, ELAVL1, ENPP3, ETV7, EVC, FMR1NB, GJD4, GMFB, GTF2A1, LRPPRC, MRFAP1L1, NGFR, OLR1, OR51L1, OR52K2, PLAA, PTPRM, RAD1, RCOR2, RELT, RGS6, RPS21, RRP15, RTN4IP1, SERP2, SIX6, SLC25A14, SLC39A10, TAF6L, TNFSF13, TRIM10, TSHB, TUBE1, ZGPAT, ZNF584

Column: 1471-2164-14-110-S3.xls-Contextual_Gene_Set_Ref_Can-Unnamed_246
Caption: to immune systems, as the 10 most statistically significant annotations are listed in Table **3**  Additional file 3supplementary_data.xls, 3406K  Click here for file
Genes (42): ACTL7A, ARL6IP6, CCR8, CDK5RAP3, CYP2D6, EBP, EFCAB14, ELF5, ELL, EPHA1, FAM209A, IL11, KIF5B, KIFBP, KLF15, LOX, MAD2L1BP, METTL1, MFAP3, MUC7, MYNN, OPN3, OR4K14, OR8B12, PIGT, PTER, R3HDML, RIOK3, ROS1, SCAMP5, SERPINB6, SHMT2, SLC7A11, SPAG16, TINF2, TOR2A, TRIM39, TULP2, TWSG1, UBTD1, VCY, ZIM2

Column: 1471-2164-14-110-S3.xls-Contextual_Gene_Set_Ref_Can-Unnamed_247
Caption: to immune systems, as the 10 most statistically significant annotations are listed in Table **3**  Additional file 3supplementary_data.xls, 3406K  Click here for file
Genes (40): ALOX5AP, ARL1, CARD10, CNTNAP5, COPG1, CWC27, DDHD1, DEFA4, DSEL, EPB41L5, FAM135A, GCM2, GTF3C4, H2BC14, HDAC9, ITGA6, LOX, MC3R, MMP26, NKIRAS1, NUDT12, OR2T11, PATZ1, PDE4A, PDE4DIP, PRKG2, PSG3, RNF17, SH3TC1, SIRPB1, SLC1A6, SLC35D4, SMARCAD1, TLR6, TNFSF12, TRAF3, TRDN, TREH, UROC1, ZNF526
